Paper: PMC10290680
Source: Rummagene, which extracts columns of genes from supplementary tables. Genes are given as human symbols even where the study used another organism, and not in the table's order.

Column: 42003_2023_5024_MOESM7_ESM.xlsx-1_clusters-Unnamed_3; 42003_2023_5024_MOESM3_ESM.xlsx-candidates-Unnamed_3; 42003_2023_5024_MOESM5_ESM.xlsx-clusters-Unnamed_3
Caption: roles in metabolism-related pathways such as oxidative phosphorylation, ROS, and mTORC1 (see Supplementary Data **5**)  Supplementary Data 5
Genes (531): TLN2, NUP155, ERLIN2, NUDT21, CKAP5, AK2, PSMD8, SEC61A1, YWHAQ, COL6A3, AP1G1, SYMPK, SKP1, PRDX2, CUL4B, HSPA8, UFL1, UGDH, COPS3, ABCD3, PKM, DDX1, P4HB, RHOC, POLA1, NCAPG, ACAT2, TXNDC12, PSMD13, SYNCRIP, PAFAH1B3, SIGMAR1, CAP1, HNRNPD, GSTA5, RAE1, SLC25A22, HSD17B4, PSMD11, MOB3A, GOT1, CDC37, NCAPD2, ECHS1, IPO5, COPB2, RPS5, KDSR, EMC2, SUPT5H, NIBAN2, OPA1, ILKAP, AKR7A2, OGT, VPS35, TNPO3, SNX2, UNC45A, EIF4A3, EIF4A1, EIF3G, EEF1B2, FIS1, CYBC1, ATP1A1, AMMECR1, MAPK1, ATP2A2, LETM1, RAB8A, RPL23, ANXA2, RAB34, PPIA, TOMM70, USP9X, ATP12A, MCM4, HADH, CLTA, IQGAP1, TBCD, RAB1B, SRI, ACACA, SND1, HMGB1, SLC25A3, CSE1L, UBR4, ABAT, YARS1, PCBP1, LSM7, RTCB, STRAP, TNS1, ARPC1B, SCP2, DNAJC7, NOMO2, PPP4R3B, SAR1A, SLC38A1, RRM1, CAND1, ATP5MC1, RBBP5, SF1, PGP, CCAR1, GLUD1, VBP1, ACSF2, SLC16A1, ECPAS, COPG2, STT3A, DEK, RPL5, UQCRC2, RPL30, BABAM1, EPB41, ATP5F1E, HNRNPK, PPP2R1A, DHCR24, ANXA6, GNG5, ELAVL1, ADK, CCNL1, SMG5, SEC61A2, SLC25A4, HSPA1A, CLIC1, RPS3A, PAICS, ASNS, ANXA11, CCT7, PABPC4, ATP6V1A, RDH14, RBBP7, SMAP1, ROMO1, MAT2A, STX5, PPP2R2A, PCBP2, ACOT7, PREP, CCT2, BLMH, EEF2, FECH, VCL, AHCY, LASP1, MDH1, PDIA4, EIF4G2, ATP1B1, TMX3, SFN, MMS19, TM9SF3, AKR1C3, EXOSC2, UBA1, FSCN1, SUPT6H, PEPD, YWHAE, CHMP1B, RHOA, PNO1, CHMP1A, NPM1, PSMD2, COPS4, FLNA, ALDOC, SNRPB2, CANX, UMPS, GPS1, RAC1, MTHFD2L, RANBP2, IMPDH2, AKR1B1, HIP1, AP3B2, MAPK3, DDX3X, SF3A1, XPO1, DIAPH1, KARS1, PURB, CPT1A, UGGT1, HSPA9, GSK3B, AFG3L2, SRP72, HNRNPUL2, UBE2M, AP3B1, TPD52L2, COPE, SRP54, XRN2, PRPF38B, AKR1B15, KPNB1, RAB1A, COG4, PFKP, KPNA1, UBE2L3, PRDX1, HDLBP, HSPA4L, HAT1, NELFB, VDAC3, COPB1, NUP93, BZW1, CELF2, RPS3, TCP1, MDH2, HNRNPU, ASTN2, ACSL4, RPL7, EIF4G1, STRBP, AKR1D1, SQOR, HSP90AA1, IDH2, TKT, CHORDC1, CCT4, ARPC2, PPP1CA, VTA1, EEF1A1, NFKB1, SEC62, CIP2A, PSME2, SHMT2, EPRS1, CDC42, DDB1, S100A4, LRPPRC, GSPT1, UPF1, PPP1CC, SEH1L, PSMC5, ABCB7, GPD2, ST13, PLPP3, DNAJA1, CYC1, CLTC, KHDRBS1, ATP1A2, PTPN11, PMPCB, IPO7, RTRAF, ACLY, ACTN4, SNU13, HSP90AB1, CAD, YWHAZ, RPS20, DNM1L, CPNE3, SGPL1, CAB39, VAC14, HADHB, RAB11B, MON2, MED23, IDH1, ARHGEF2, SLC25A32, RPS18, SEC63, HNRNPC, ILF3, BLTP3B, RPA1, FH, ADD3, EIF3E, NCKAP1, ARHGAP17, GMPPB, UBA2, WDR12, SACM1L, PDIA6, TLN1, SNRNP70, RARS1, LDHB, IDH3A, TSLIG3B, RAB2A, ENO1, EEF1A2, STX7, PPP5C, SLC3A2, PSME3, PRKAR2A, FMR1, SNX5, PCNA, SF3B3, TRIM28, SCAF1, GOT2, RPS6KA1, HSP90B1, CHD4, COG2, PHGDH, HMGB2, RCC2, TM9SF4, GPI, CUL3, ADH5, PSMC6, HSPA4, ATP1A3, EIF4A2, UBL5, AP2A2, DDX17, G6PD, TSN, SLC25A24, TALDO1, IMMT, CDS2, THOP1, AP2B1, GFPT1, SPCS3, EDC4, CDC73, GART, MTA2, SYVN1, SEC22B, NIPSNAP2, SDHA, PDCD6IP, GTF2I, ESYT2, NT5C2, ALDOA, CAPZB, XPO7, HNRNPL, NANS, RPL8, FHOD1, ALDH4A1, AP2A1, ABCC1, WARS1, NAP1L1, DDX39B, NME1, MCM3, CERS2, SCAMP1, SNRPC, PLIN3, TMX2, VPS53, ATP6V1C1, HCFC1, SF3B1, VAPA, STAT3, HSPBP1, PSMG2, TPI1, SEC31A, SUCLG2, RPL34, ATP5ME, SNRPA1, AK3, PTBP1, RAP1GDS1, PSMD14, SF3A2, PUS1, AARS1, PC, RPS19, DDX46, INTS3, GNAI2, ANP32B, REEP5, RAP1B, NPEPPS, MAGT1, ALDH5A1, CYRIB, XPNPEP1, CHMP3, CCT3, ARF1, CFL1, DDX3Y, PICALM, AHCYL1, TM9SF2, HNRNPAB, TMCO1, ARF5, STAT5B, MSH2, RPL19, HMGB3, EIF2B1, CTH, SLC25A5, RPS21, NIPSNAP1, NARS1, EIF3H, CTNNA2, FN3KRP, ZC3H15, PPM1A, PRDX3, HNRNPM, CPSF7, RAB35, XPO5, HSPD1, PTPN2, IPO11, GSTM2, PCBD1, OSBP, COPS5, FUBP1, RRP12, PPIL1, SURF4, CCDC6, CCT8, CTNNB1, MAN1A1, MYO1B, STAG2, RAB5B, ACADSB, PTGES2, SRRT, PGRMC1, HYOU1, FASN, PRPF19, STIP1, TMED10, ACO1, RPN1, IST1, TBC1D15, ACTN1, PFDN1, S100A6, MCM5, TXN, PDIA3, EIF5, KCNAB2, ZMPSTE24, NAA15, CARHSP1, ETF1, HADHA, POR, NME2, MAP2K6, YME1L1, ALAD, PITPNA, RAB10, CNN3, PHB2, FLNC, GLS, MATR3, TXNL1, CISD2, EEF1G, AFDN, RRBP1, AP2M1, GCN1, BZW2, ZFR, PPIH

Column: 42003_2023_5024_MOESM3_ESM.xlsx-full_data-Unnamed_3
Caption: line; MEL, a mouse erythroblast cell line; HepG2, a human liver cell line; and U25**1**  Supplementary Data 1
Genes (819): ATP6V1E1, ATP1B1, DNAJA1, HSPH1, HSPA1A, ATP7A, TRAP1, CASK, AKR1D1, NELFB, FARP1, CCDC6, TPM3, CHMP1A, RACK1, NIPSNAP2, GNG12, SND1, SCP2, PPP3CB, PKP1, SLC3A2, SLC25A24, ARPC1B, PCBP2, STRBP, PC, HAT1, AOX1, NUP93, NEFM, IPO5, EIF3G, GCN1, AFDN, LDHB, HNRNPC, CIP2A, SDHA, EIF3C, RCC2, DDOST, RAB34, PNO1, PPP4R3B, VCL, RPL37A, MAGT1, STRIP2, RARS1, DDX46, SMARCA5, ALAD, UGGT1, FXR1, IMPDH1, UBE2L3, PPM1A, TM9SF3, PGAM5, UQCRC2, COPG2, CARHSP1, PLPP3, RPL22, RPS6KA1, AP2M1, ABCC1, PMPCA, EEF1A1, IDH1, HNRNPAB, TLN1, SEC23A, GLIPR2, STXBP1, TGM3, CCNL1, H2AC7, DDX1, PRDX2, LTA4H, CHCHD3, RPS4X, NOP56, KRT1, SFPQ, CNN3, RPL19, ABCE1, RRM1, KIF5B, OGA, ARF1, GLG1, TXNL1, FLNA, CLIC1, COPE, PTBP1, PGP, S100A6, PSMB1, SYNCRIP, IST1, H1-5, PTPN11, KHDRBS1, DDX17, RTCB, CCAR1, CTSL, GFPT1, ANXA2, MCM4, GALNT2, HSP90AB1, TMED10, WDR1, LAP3, LASP1, SLC16A1, GSPT1, NT5C2, PCYT1A, PSMA6, EPRS1, ATP5MC1, CYP51A1, AFG3L2, IDH3A, YWHAG, CDS2, AGPS, TM9SF2, NCAPD2, TNS1, RPA1, HSPA4, EEF1G, HSD17B4, DDX21, IDH2, ACSL4, STT3A, PPP1CC, CCT3, RDH14, TMED7, MAN1A1, CKAP5, EIF3L, P4HB, PSMD13, HNRNPM, RPL7, STIP1, PRDX1, SF3A1, COPB2, GDI2, FH, ILKAP, ASTN2, CYC1, PPP1CA, ATP5F1E, RPS3, EIF3A, SEC22B, RPL12, GNAO1, SQOR, MED23, SMAP1, PRPF6, CCT5, SEC61A2, RAD23B, MYO1C, USO1, PKM, STRAP, AP2A2, ALDH3A1, SMG5, H1-2, G6PD, CTNNB1, IQGAP1, DNAJA2, ADH5, RPS2, SNRPC, ARHGAP17, UGDH, RANBP2, TLN2, AMMECR1, TPI1, NCKAP1, COG5, ROMO1, CYBC1, NOMO2, STOML2, ATP6V1B2, LETM1, PSMA5, TTC39B, COL6A3, SET, VPS53, CSDE1, HK1, CCT8, PPIA, PRKAR1A, NDEL1, S100A11, COPS4, RPS5, KRT6A, VIM, YME1L1, HSPB1, RAB11B, CCT6A, EMC2, MDH1, PPM1G, PAICS, LSM7, THOP1, ARF5, ABAT, COPS5, POR, ALDH4A1, ATP5F1A, STAG2, OSBP, TRIM28, KPNA1, HNRNPLL, DNAJB1, SCAMP1, THOC3, PPP2R1A, CNOT1, STMN1, ACSS3, SYVN1, CDC73, RPL13, ALDOC, PLIN3, ACACA, PLEC, SUCLA2, PPP5C, TPD52L2, PSMD14, KRT10, XPO6, SHMT2, PSMC6, SRI, H2BC17, WASHC5, NEFL, COG2, BROX, RAB5B, MAD2L1, CUL2, RRP12, SNX2, CDC42, ILF3, DYNC1H1, AKR1B10, PACSIN2, PSMD11, CAPG, TM9SF4, ASNS, NAPA, MAP2K6, ESYT2, DDX3X, RPL23, CTTN, UPF1, CUL3, RHOA, CLTA, BZW2, RPL35A, PICALM, HCFC1, ACAT2, ABCD3, HNRNPD, SUCLG1, MYL11, CNOT9, SLC6A14, GPI, RPS25, COG4, HSPA8, LRPPRC, SEC63, TMX2, ECHS1, MDH2, PTGES2, HNRNPL, SLAIN1, RPS14, SFN, PFN2, GOT2, CAD, PGRMC1, CNTN1, CSE1L, FHOD1, PSMB4, ASL, STAT3, TKT, PSIP1, ETF1, SEC31A, TXN, KARS1, DNM1L, OGT, PSMC2, UMPS, CHD4, RPS20, DHCR24, ACTN4, EPB41, CPNE1, ATP2A2, HSPA5, PHGDH, HUWE1, MYL1, NUP155, UFL1, SEC61A1, USP14, STAT5B, CAP1, TUBB2A, CCT2, DSP, MCM6, RPL18, AP2A1, HSPBP1, SEPTIN9, RPL34, H4C1, LRP1, ZC3H15, VTA1, GNG5, MCM2, RAB6A, RPL28, ALDH5A1, GHITM, SLC25A5, GPD2, PDIA3, SNCA, ARL6IP5, PFN1, AARS1, PRPF19, JUP, CTH, HDLBP, KPNB1, HADHA, RBBP7, NCLN, STX1B, CAB39, TCP1, GFAP, EIF4G2, MMS19, CCT4, LSAMP, FN3KRP, EIF2S2, XPO5, HSPA4L, TXNDC12, RALA, VCP, SEC62, AKR7A2, SLC25A3, PDCD6IP, EIF4A1, XRN2, RHOC, SPTAN1, FECH, TRRAP, XPNPEP1, HMGB1, PSME3, RAC1, REEP5, RPL10, MYH1, SIGMAR1, IPO13, CHORDC1, MAPK3, ST13, NME2, PFDN1, GLUD1, CELF2, PRPF40A, VDAC3, COPG1, NME1, FUBP1, ACO1, GOT1, SRP54, CTPS1, SLC25A22, HSP90AA1, ATIC, ACTN3, SEPTIN7, FSCN1, NONO, PRKAR2A, CCT7, IDE, ATP1A1, SART3, CAPZB, KDSR, YWHAQ, DIAPH1, NUCLEOLIN, CCDC47, SYN1, SRP72, PKLR, GART, RAB10, OSTC, RPS19, CAPNS1, SPCS3, EEF1B2, VARS1, AHCYL1, HMGB3, XPO7, PAFAH1B3, TUFM, CPNE3, UBR4, CUL4B, ACSF2, SGPL1, AK2, RTRAF, RAP1B, SUCLG2, PABPC4, ANXA11, ATP1A2, NEFH, MTHFD1, EDC4, NCAPH, XPO1, CANX, PRPSAP2, SNU13, PCBP1, PPIH, SPTBN1, ZMPSTE24, FASN, RPN1, PHB2, ATP6V1C1, C3, PSMA4, VBP1, RNF121, INTS3, DERL1, ARFGEF2, ARPC2, CKM, RRBP1, EIF3I, PRDX3, GSTM2, AHSA1, CHMP1B, ATP1A3, YARS1, ARHGEF2, PRPF38B, SF1, VAPA, INA, TALDO1, UNC45A, ACTG2, PDIA4, SRPRA, NFKB1, SNX5, ANXA6, EIF4A2, RPL10A, BLTP3B, ATP6V1A, USP9X, EEF1A2, PSMG2, ATP12A, ACADSB, ZFR, PCK2, HNRNPH1, MCM5, ADK, ACTL6A, EIF2B1, FLNC, ECPAS, NANS, PPP2R2A, EIF5, GMPPB, ZW10, TBC1D15, RPL26, IMPA1, CFL1, CISD2, SAR1A, NPM1, RPL5, GNAI2, MOB3A, DEK, MSN, PFAS, SAE1, PSMA3, ENO1, PSME2, NPLOC4, PURB, SLC38A1, UCHL1, LCLAT1, TOMM70, POLR2C, PA2G4, MAPK1, MON2, SPRR1A, FYN, DDB1, LMAN2, ADD3, RPS3A, SF3B1, SHMT1, ERLIN2, MTOR, CDC37, SNRPB2, IPO7, STAT1, DSG1, SNRNP70, EIF4G1, AHCY, HSPD1, DNAJC7, HSPA9, NARS1, FMR1, UBA1, NAA15, H3C15, KIAA2013, SNCG, PRKDC, GPS1, HNRNPUL2, AP3B1, SF3A2, SLC25A4, PSMD6, PGM1, NCAM1, PTPN2, NIBAN2, STX5, CALM3, RAE1, ACLY, RPL30, KCNAB2, RPL3, EIF3E, SERPINB6, WARS1, CNOT2, TNPO3, ALDOA, SYMPK, PGK1, OPA1, GSK3B, LGALS1, MTHFD2L, IMPDH2, NAP1L1, GTF2I, CLTC, RPLP0, PSMC5, MSH2, EZR, AKR1C3, DDX3Y, NSF, SRC, FIS1, GSTA5, ATP5ME, TMX3, IMMT, RPS17, MYH9, PPIL1, MTA2, HIP1, STEAP2, HMGCLL1, FBXO22, RPL15, RPS18, ATP6V0A1, SRRT, ACOT7, MIMS2, TUBA1A, POLA1, PUS1, LMNA, RPL8, RER1, SURF4, BLMH, PSMD3, NIPSNAP1, RAB2A, PFKL, UBL5, NPEPPS, CSNK2B, RBBP5, DNAJB6, MYO1B, DDX39B, SEH1L, ALDH2, SACM1L, KRT14, NUDT21, ANP32B, NCAPG, HGS, EIF3H, RPS26, LGALS3, CTBP1, TGM1, HYOU1, SKP1, EHD2, TSN, MYH4, CHMP3, FKBP4, COPB1, BASP1, CAND1, BZW1, PCBD1, CTNNA2, AKR1B1, HNRNPA2B1, SUPT5H, TAGLN2, RAB1B, HADH, PCNA, HNRNPK, PIGS, CPS1, YWHAZ, GANAB, CPSF7, AP3B2, BABAM1, COPS3, OAT, RUVBL1, PFKP, CERS2, GLS, ABCB7, TMCO1, SCAF1, MATR3, RANGAP1, WDR12, RAB8A, SYP, LYZ, ATP6V0D1, S100A4, RAP1GDS1, MYH7, RPS27, OLA1, FAR1, YWHAE, PITPNA, SF3B3, ACTR3, PPP3CA, PSMD1, RPS16, IPO11, TTN, EXOSC2, PREP, UBE2M, ARIH1, TBCD, HMGB2, ANXA7, TSLIG3B, RAB3A, CYRIB, EIF2S3, PGAM1, SLC25A11, EEF2, UBE2N, RPL27, SNRPA1, RAB1A, PMPCB, EIF4A3, ACTN1, PABPN1, HNRNPU, HADHB, PEPD, PSMD2, SNCB, MAT2A, GNAI3, STX7, PDIA6, AP1G1, ELAVL1, PLP1, UBA2, RAB35, MCM3, EIF2S1, PSMD8, ANXA1, UQCRC1, SLC25A32, HSPE1, AKR1B15, VPS35, HSP90B1, AP2B1, SUPT6H, VAC14, PSPC1, GSDMA, RPS21, AK3, CPT1A

Column: 42003_2023_5024_MOESM6_ESM.xlsx-Sheet1-Unnamed_4
Caption: to characterize the intersection of PPIX-binding proteins and enzymes affecting redox state (Supplementary Data **4**)  Supplementary Data 4
Genes (77): CXCL8, MPO, PPARGC1A, ABCB1, SLC2A9, ESR1, CYBA, APOE, NOS2, NOX1, XDH, APOC3, ABCC1, GSTP1, MMP9, EDN1, SLC23A2, CASP3, SLC22A12, CAT, CYP2E1, PARK7, FOXO3, AKT1, GSTT1, MTNR1B, GSTM1, UGT1A1, BCL2, PON2, MMP2, HIF1A, MTNR1A, NOS1, CDKN1A, ICAM1, CCL2, APOA1, EGFR, SNCA, PRKAA1, SOD1, ADIPOQ, IL10, CYBB, PTGS2, SELENOP, OGG1, NQO1, KEAP1, SOD3, IL1B, HMOX1, NLRP3, GPX3, ACE, GLS, GPX4, NOS3, CRP, PPARG, NOX4, CTNNB1, SIRT1, ABCG2, MTHFR, SLC23A1, SIRT3, CYP1A1, HP, APP, SOD2, HMGB1, ALB, IGF1, APOA4, TP53

Column: 42003_2023_5024_MOESM4_ESM.xlsx-nodes-Stringsearch_with_Ferroptotic_heme_and_iron_genes_3-13-21; 42003_2023_5024_MOESM4_ESM.xlsx-nodes-Unnamed_1
Caption: lineages, included NIH3T3, a mouse fibroblast cell line; MEL, a mouse erythroblast cell line; HepG**2**  Supplementary Data 2
Genes (11): PCBP2, VDAC3, ALAD, FECH, SLC25A5, TRIM28, ABCB7, ABCC1, MMS19, PCBP1, SLC25A4
